Paper: PMC4575410
Source: Rummagene, which extracts columns of genes from supplementary tables. Genes are given as human symbols even where the study used another organism, and not in the table's order.

Column: v1.xml-Table_1-Target
Genes (10): AKT1, ATR, EGFR, ERBB2, HDAC9, IGF1R, MAP2K7, MET, SRC, STAT3
